Paper: PMC5421910
Source: Rummagene, which extracts columns of genes from supplementary tables. Genes are given as human symbols even where the study used another organism, and not in the table's order.

Column: oncotarget-08-25066.nxml--Target
Caption: dry ice and stored at -80°C until use. Whole lung tissue was homogenized in ∼**1**  Primers used for qPCR analysesGAPDHDCTGP100MMP2MMP9VEGFCXCL2FGFHGFCXCL16ADAM10ADAM17CD1dCD3εCD4CD8b1Tcra-V14
Genes (11): CD4 DCT MMP9 HGF CXCL2 MMP2 GAPDH CXCL16 ADAM10 ADAM17 VEGFA
